Paper: PMC3760004
Source: Rummagene, which extracts columns of genes from supplementary tables. Genes are given as human symbols even where the study used another organism, and not in the table's order.

Column: v1.xml-Table_1-Kinase
Genes (5): PI4KB, PIK3C3, ATR, PRKDC, ATM

Column: v1.xml-Table_1-Kinase_1
Genes (6): SMG1, PIK3CA, PIP4K2C, PIK3CB, PIKFYVE, PIK3CD
